Paper: PMC6851711
Gene lists read by software from the paper's tables and supplementary files (Rummagene). Names were converted to human gene symbols, whatever the organism studied; row order is not kept.

Column: JOR-37-2316-s002.docx-0-Marker; JOR-37-2316-s002.docx-1-Marker
Caption: Supporting information  Click here for additional data file
Genes (8): ICAM1, IL5, IL10, CCL4, CCL2, VEGFA, CCL13, CCL3
